Paper: PMC11717068
Gene lists read by software from the paper's tables and supplementary files (Rummagene). Names were converted to human gene symbols, whatever the organism studied; row order is not kept.

Column: FSN3-13-e4624-s003.xlsx-Sheet1-Unnamed_4
Genes (187): CDKN2C, GLT8D2, LIMK2, BEGAIN, IL11, RGMA, PTPRF, TMEM52, JDP2, MEF2C, ACMSD, HLA-B, ALDH1L1, ACAN, VCAN, TMEM170B, MIER1, SCARF2, ZFAT, MBIP, AUTS2, TYW1, CUL3, FTO, COL27A1, XPNPEP3, RNF4, PPP1R3A, CCDC92, REEP3, TMBIM4, CCND2, PEPD, SLC38A4, PIK3R1, CNPPD1, LHPP, EVI5L, PDE3A, LAX1, LGALS7, ADGRD1, MYEOV, FOXK1, MPDZ, MAP3K1, MFSD12, PPP1R3B, AKR1C1, ARHGAP17, TTC7A, NOC3L, CPT1A, NOA1, MADD, RPS6KL1, TRIP6, HPN, SMOC2, PCOLCE2, ERG, USP53, DCPS, GNPDA2, VEGFC, GLIS3, BOC, LYN, TRPS1, SRRM4, DLEU7, HHIP, FUBP1, ADRB1, CPA4, ABCC4, RP9, EXOSC10, IRS1, ANO1, NOSTRIN, CRISPLD1, SLC68A1, SMPD2, CPS1, CEP63, PPM1B, ZFHX4, PRKG1, BMP2, GPR158, FAM3C, DCBLD2, SH2B1, DTWD2, MLXIPL, SUPT3H, CABLES1, DRAM1, BPNT2, DOCK9, DLC1, ETV5, PHLDB1, CCDC66, TLN2, ADAMTS14, PLD1, TMEM87B, HMGA1, SYPL2, GCKR, SPAG17, ADHFE1, CDK2AP1, NKX3-2, GRB10, FHL2, RUFY1, ZNF25, ZNF521, LRMDA, CLASP2, DIPK1A, MIA2, ESR1, KCNE4, TRIM31, ACAT1, MRPL43, CREBRF, IPO9, TIPARP, FRS2, SMOC1, BARHL2, CCDC126, SFXN2, FRMD3, GLDC, NQO1, UBE2Z, ADGRG6, AXIN2, TNFSF12, SSBP2, LMO3, CELF4, TRIM13, ISL1, ICE1, NIPSNAP2, TCP11, CACNA2D1, MTCL1, DCAKD, GMDS, CBLB, IFT88, ANKRD9, PAPPA, SH2B3, EFEMP1, GLI2, ITGB1BP1, CXXC4, LIN28B, RNF32, SUMF2, COBLL1, ATOH1, SPATA17, NIBAN1, SLC1A6, MAST3, H4C8, NDST1, WSCD2, SNF8, PCCB, MAPDA, ZNF469, CCDC152, WBP1L, LMF1, RPIA, SDCCAG8

Column: FSN3-13-e4624-s003.xlsx-Sheet1-Unnamed_5
Genes (182): RUNX2, SORT1, FNDC3B, PHKG1, PPM1B, ZNF74, JDP2, DCBLD2, ORM1, BARHL2, ZNF664, FAM3C, FRS2, MIER1, G6PC2, ZNF521, ESR1, WWP2, BPNT2, ALDH1L1, CCND2, CELF4, NOC3L, KDM4A, ANO1, SPRYD7, DLEU7, PDIA3, SPI1, ACAN, YWHAQ, USP53, LMF1, CPS1, TEKTL1, CCNL1, AUTS2, FOXC1, GLDC, ATP2A1, TASOR, RPL5, MPDZ, BMP2, VEGFC, MSL2, ADGRD1, CXXC4, UBP1, FAM193A, ATOH1, SPATA31D1, LMO3, SPDYE21, ANKRD30A, HHIP, HPN, LHPP, CACNA2D1, ARHGAP17, ZFAT, SUFU, HEXIM1, REEP3, TREH, ICE1, SMOC1, GLI2, TNFSF12, ERG, DLST, CEBPG, GNPDA2, NOA1, GRB14, EIF2AK3, MTCL1, FAF1, GPR158, SRM, PAPPA, IGF2BP3, ACMSD, DTWD2, RUFY1, LRMDA, SHISA4, ATG10, DCPS, EFEMP1, IGF2BP1, GAL, CRISPLD1, BNIP1, RPGRIP1L, TECPR2, GPATCH2, ATP5MC1, CABLES1, CUL3, NIBAN1, PPP1R3A, STPG4, TPM1, BTN3A2, GLIS3, BOC, HMGA1, LIN28B, ANKRD55, HLA-B, SNU13, KCNE4, ADRB1, CBLB, GRB10, SLF2, SLC38A4, ADGRG6, PDE3A, NDST1, ADAMTS14, DRAM1, FBLN7, SRRM4, ISL1, ACHE, GCKR, CD164, SH2B3, AS3MT, TRPS1, RAB28, CNPPD1, GIPC2, MYEOV, BBS9, ZNF469, ZC3H11A, EVI5L, CCDC152, MBIP, TMEM52, LIMK2, PSPH, SMIM24, LLPH, SMOC2, KY, RGMA, IL11, PPP1R3B, AKR1C1, FOXK1, GLT8D2, PEX2, MEF2C, ABCC4, WBP1L, PCOLCE2, NPAT, BEGAIN, PLAG1, RRS1, PRKG1, DOCK9, ETV5, RNF32, WSCD2, XPO4, BLTP3A, OGFOD2, PIK3R1, SDCCAG8, CAPN12, TBL2, IL12RB1, TMEM170B, IRS1, FBXO33, AXIN2, SPAG17
